Paper: PMC12667400
Gene lists read by software from the paper's tables and supplementary files (Rummagene). Names were converted to human gene symbols, whatever the organism studied; row order is not kept.

Column: Supplemental_Tables_Figures.pdf-2-BioPlex_Interactor; Supplemental_Tables_S2_S4.docx-2-BioPlex_Interactor
Genes (16): BZW2, C22orf23, CAP1, CDK3, CNKSR3, CSNK1E, IL17RE, LMBRD2, LPIN3, MYL6, PACC1, RNF31, RRS1, SLC25A11, UXT, ZNF232
